Paper: PMC9926948
Gene lists read by software from the paper's tables and supplementary files (Rummagene). Names were converted to human gene symbols, whatever the organism studied; row order is not kept.

Column: SE-007-D2SE01729F.nxml--Loading
Caption: the different anode electrodes (A1–A4), cathode electrodes (C1–C5) and MEAs (MEA1–MEA8) is given in **Table 1**  List of the prepared electrodes and membrane electrode assemblies (MEAs)0.25C2C3C4Pt/CMEA5MEA6MEA7MEA8
Genes (5): C2, C3, C4A, MIA2, OGA
